Paper: PMC5635646
Source: Rummagene, which extracts columns of genes from supplementary tables. Genes are given as human symbols even where the study used another organism, and not in the table's order.

Column: CG-18-408.nxml--Unnamed_0
Caption: **4**  Frequencies of DNA methylation in promoter regions of tumor suppressor genes in gastric carcinomas in the cases subdivided by lymph node status (N0 vs. N1-3)N33CDH1RASSF1AMLH1DAPK
Genes (5): MLH1, DAPK1, CDH1, TUSC3, RASSF1
